Paper: PMC11624196
Gene lists read by software from the paper's tables and supplementary files (Rummagene). Names were converted to human gene symbols, whatever the organism studied; row order is not kept.

Column: 42003_2024_Article_7115.nxml-Table_2-N
Genes (39): NDFIP1 CHLSN ZFPM1 HAMP TERB2 PCSK7 CPS1 EGLN3 TFR2 IRS2 TFRC HFE PLIN4 NEMP2 ASNSD1 SLC40A1 LVRN GALNT6 TMEM181 IARS2 MARCHF8 PGS1 FUT2 HK1 IKZF1 TMPRSS6 R3HDM2 LRBA RNF43 SOX7 SORD DUOX2 HBS1L AXIN1 TRIM38 PLEKHM1 ZDHHC19 SRPRB LETMD1

Column: 42003_2024_Article_7115.nxml-Table_2-Nearest_gene
Genes (34): HK1 HAMP CNTN2 PCSK7 IRS2 SLC22A5 NDFIP1 IARS2 SLC40A1 LVRN UBXN6 H4C9 TMEM181 SRPRB MFSD6 TFR2 PGS1 FUT2 SOX7 RPS6KB1 CPS1 EGLN3 LRBA HFE AXIN1 TMPRSS6 MPO ZFPM1 DUOX2 IKZF1 TFRC MARCHF8 SLC11A2 GALNT6

Column: 42003_2024_7115_MOESM3_ESM.xlsx-SD3_-_Annotated_results-Unnamed_21
Genes (40): HBS1L GALNT6 EGLN3 PCSK7 IRS2 NDFIP1 DUOX2 SLC40A1 FUT2 PLIN4 MARCHF8 TMPRSS6 HK1 HAMP TMEM181 IKZF1 SRPRB CPS1 PLEKHM1 TERB2 LETMD1 SORD TRIM38 NEMP2 SOX7 LRBA IARS2 R3HDM2 ZDHHC19 CHLSN AXIN1 TFR2 PGS1 ASNSD1 RNF43 LVRN ZFPM1 HFE CNTN2 TFRC

Column: 42003_2024_7115_MOESM3_ESM.xlsx-SD5_-_Variant_Effect_Prediction-Unnamed_7; 42003_2024_7115_MOESM3_ESM.xlsx-SD5_-_Variant_Effect_Prediction-Unnamed_8
Genes (68): RNF43 HIGD1C CRHR1 RBBP5 RAB6B R3HDM2 HDGFL2 TMPRSS6 PLEKHM1 H2AC6 IKZF1 SLC4A8 MAMSTR DUOXA2 GPR146 SORD RPS6KB1 EGLN3 SLC22A4 HBS1L TFRC SLC11A2 SOX7 PGS1 TUBD1 ADAP1 LRBA C8orf74 HFE MARCHF8 FUT2 CPS1 ACTL6B HAMP SIK3 RP1L1 MFSD6 DSTYK INHBC TAGLN LETMD1 SLC22A5 CSRNP2 CNTN2 RNFT1 SIDT2 TERB2 ZFPM1 PCSK7 IRS2 CHLSN LVRN ZDHHC19 TMEM181 SLC17A2 TMT1A TFR2 GALNT6 PAFAH1B2 NDFIP1 DCLK2 HK1 SLC17A3 ARHGAP27 AXIN1 VMP1 DUOX2 TFCP2

Column: 42003_2024_7115_MOESM3_ESM.xlsx-SD7_-_Colocalization-Unnamed_1
Genes (14): RNF43 R3HDM2 HBS1L PLIN4 CNTN2 SOX7 LETMD1 FUT2 NEMP2 TRIM38 PLEKHM1 GALNT6 CHLSN LVRN

Column: 42003_2024_7115_MOESM3_ESM.xlsx-SD7_-_Colocalization-Unnamed_13
Genes (39): UBXN6 LRRC37A2 RPS6KB1 RP1L1 SOX7 PLEKHM1 SULT2B1 CSRNP2 RASIP1 MFSD6 ALDH8A1 TMCC2 RAPGEF6 NTN5 SLC11A2 IRF1 AP3S1 CHLSN MAMSTR H4C9 NEMP2 SLC22A5 GALNT6 HBS1L ARHGAP9 FAM186A CNTN2 ARL17A DSTYK IZUMO1 HDGFL2 FUT2 LETMD1 TMEM81 GPR146 TSPOAP1 MPND LVRN RBBP5

Column: 42003_2024_7115_MOESM3_ESM.xlsx-SD8_-_Candidate_gene_mapping-Unnamed_1
Genes (34): NEMP2 R3HDM2 IARS2 MARCHF8 HK1 HFE LRBA HBS1L CNTN2 EGLN3 FUT2 PLIN4 IRS2 NDFIP1 PCSK7 TMPRSS6 LVRN GALNT6 SOX7 IKZF1 PLEKHM1 TFR2 ZFPM1 PGS1 SRPRB HAMP TMEM181 LETMD1 AXIN1 CHLSN TRIM38 CPS1 RNF43 DUOX2

Column: 42003_2024_7115_MOESM3_ESM.xlsx-SD8_-_Candidate_gene_mapping-Unnamed_5
Genes (32): AXIN1 FUT2 HAMP MPO TFRC IARS2 EGLN3 HK1 ZFPM1 TFR2 MFSD6 SLC40A1 H4C9 UBXN6 MARCHF8 NDFIP1 IRS2 IKZF1 SRPRB SLC22A5 DUOX2 GALNT6 TMPRSS6 LRBA LVRN RPS6KB1 PCSK7 PGS1 CPS1 TMEM181 SOX7 HFE

Column: 42003_2024_7115_MOESM3_ESM.xlsx-SD9_-_Genetic_pleiotropy-Unnamed_1
Genes (94): CACNA2D3 NDFIP1 TMEM181 HFE BSN FUT6 FN1 SLCO1B1 EPAS1 ADGRD1 RRBP1 LRBA FNBP4 SLC11A2 LRIG1 PHF7 REEP3 ABO H4C9 HMOX1 TMPRSS6 AXIN1 LVRN FADS1 SLC24A1 HAMP MARCHF8 WDR81 B4GALT1 LAG3 F5 IARS2 EGLN1 OTOP3 HPR PNPLA3 PCSK7 ATRN RGMB INPP5E FCGRT ARL15 ARHGAP9 A1CF NOD1 TF OCLN TFRC MS4A7 SLC25A37 WNT3 RNF43 ARHGAP20 TFR2 SBF2 NBEAL2 IL6R GLP2R ERFE FUT2 PRKAR1A NEMP2 PELO CPS1 SLC22A5 CLSTN2 IKZF1 SOX7 HK1 SLC25A28 MYPOP ZNF500 DUOX2 ELL MGA TFEB VANGL1 PGS1 IRS2 ZCCHC2 ABCA6 EGLN3 IREB2 MAU2 SLC40A1 UBXN6 SLC7A8 EIF3E ZFPM1 DOK7 YLPM1 HNF4A SERPINA1 PDE4D
